Paper: PMC7609049
Gene lists read by software from the paper's tables and supplementary files (Rummagene). Names were converted to human gene symbols, whatever the organism studied; row order is not kept.

Column: elife-52904-supp4.docx-0-Gene
Caption: Prism v8.4.2 for plotting. A list of all used primers can be found in **Supplementary file 4**  List of quantitative real-time PCR primers in this study
Genes (15): DCX, DDC, EN1, EOMES, GAPDH, KCNJ6, LMX1B, MAP2, MBP, NEFL, NKX6-1, NR4A2, SLC1A3, TH, TUBB3
